Paper: PMC7696465
Source: Rummagene, which extracts columns of genes from supplementary tables. Genes are given as human symbols even where the study used another organism, and not in the table's order.

Column: cancers-12-03384.nxml--Protein
Caption: (G3) vs. Advanced Stage (G2)”. The results, which are summarized in Table 1 and **Table 2**  Statistical analysis of differential protein abundance between groupsAP2S1ARL2DJB11ECHAFABP5FINCH2AJHMCS2HNRPKIDH3ALYPA1NCPRPA2G4PICALPPACSRSF2VIME
Genes (11): ARL2, FN1, IDH3A, CCN6, HNRNPK, AP2S1, H2AJ, PA2G4, FABP5, HADHA, SRSF2
